Paper: PMC9196909 (part 4 of 4)
Source: Rummagene, which extracts columns of genes from supplementary tables. Genes are given as human symbols even where the study used another organism, and not in the table's order.

Column: Table1.XLSX-DOWN_High_aSyn_Neuron_vs_ESC-Ensembl_ID
Caption: Click here for additional data file
Genes (1376): AASS AATF ABCC1 ABCE1 ABCF1 ABHD12B ABLIM1 ABRACL ACAA2 ACOT11 ACOT13 ACOT9 ACOXL ACTA1 ACTC1 ACTG2 ACTN1 ACTN3 ACTN4 ADAM19 ADAMTS12 ADAMTS19 ADAMTS20 ADAMTS4 ADAMTS8 ADAT2 ADCY2 ADM ADM2 AEN AFF1 AFP AGPAT2 AIMP2 AK4 AKAP1 AKAP12 AKR1C3 ALCAM ALDH1B1 ALDOA ALG2 ALG3 ALPL ALYREF AMD1 ANAPC1 ANKRD18A ANKRD33B ANOS1 ANXA11 ANXA2 ANXA3 ANXA5 ANXA7 AP1M2 APELA APOC1 APOE APOL2 APRT ARF6 ARFGEF3 ARHGAP1 ARHGAP18 ARHGAP22 ARHGAP23 ARHGAP26 ARHGAP45 ARHGAP8 ARHGEF10 ARID3A ARID3B ARPC1B ARPC4-TTLL3 ASS1 ATF7IP2 ATIC ATL3 ATP1A1 ATP5MC1 ATP8B1 AUNIP AURKA AURKAIP1 AURKB AXL B3GNT2 B3GNT7 B4GALT1 BACE2 BAG4 BAIAP2L1 BAK1 BAX BCAP31 BCAT1 BCCIP BCL2L12 BDNF BID BIRC5 BLM BNC2 BOLA3 BRCA2 BRIX1 BST2 BUB1 BUB1B BUB3 C10orf95 C13orf42 C14orf39 C18orf54 C1GALT1 C1QBP C1orf115 C1orf210 C2orf69 C6orf132 C6orf141 CABLES1 CALCB CALD1 CALN1 CALR CALU CAMKMT CAPG CAPN12 CAPRIN2 CARD11 CARM1 CARMIL1 CASP8 CATSPERB CAV1 CAVIN1 CAVIN3 CBLC CCDC137 CCDC141 CCDC150 CCDC51 CCDC69 CCDC80 CCDC86 CCHCR1 CCKBR CCL26 CCNA2 CCNB1 CCNE1 CCNF CCT4 CCT5 CCT6A CD109 CD24 CD2AP CD320 CD58 CD74 CD9 CDC123 CDC20 CDC37 CDC6 CDCA2 CDCA5 CDCA7 CDCA7L CDCP1 CDH1 CDH3 CDK18 CDK7 CDR2L CDS1 CEBPZ CEBPZOS CECR2 CENPP CENPQ CENPU CENPW CER1 CERS2 CFAP20DC CFAP298-TCP10L CGN CGNL1 CHAF1A CHCHD10 CHCHD4 CHEK2 CHID1 CHML CHODL CHPF CHRM3 CHRNA5 CHST9 CHSY1 CKS1B CLDN10 CLDN4 CLDN6 CLEC3B CLMP CLSPN CLYBL CMBL CMSS1 CMTM6 CMTM7 CMTM8 CNDP2 CNIH4 CNMD CNN2 CNPY3 COA4 COA7 COBL COL14A1 COL18A1 COL1A1 COL1A2 COL23A1 COL25A1 COL26A1 COL8A1 COL9A3 COLGALT1 CORO2A COX7C CPNE8 CPVL CPXM2 CPZ CRABP1 CRIPTO3 CSE1L CSMD2 CSNK1G2 CTNNA3 CTSC CTSL CTSV CTTN CUZD1 CYB561 CYB5A CYB5R2 CYBA CYBRD1 CYCS CYP26A1 CYP2S1 CYP51A1 CYYR1 DARS1 DAXX DAZAP1 DAZL DBF4 DBF4B DBI DBNDD1 DCAF13 DCP2 DCUN1D5 DDI2 DDIAS DDT DDX18 DDX21 DDX27 DDX46 DDX54 DENR DEPDC1 DFFA DHCR24 DHCR7 DHFR DHRS3 DHX37 DIAPH1 DIAPH2 DIAPH3 DIPK1A DKC1 DLEU7 DLGAP5 DMKN DNA2 DNAAF5 DNAJC3 DNASE2 DNLZ DNMT1 DNMT3B DNTTIP2 DOCK5 DOCK9 DPH2 DPH5 DPPA4 DRC11 DSC2 DSCC1 DSG2 DSP DTX2 DTX3L DUSP6 EBNA1BP2 EBP EBPL ECE1 ECI2 EDA EDNRA EEF1B2 EEF2K EGFL7 EGLN3 EHD4 EIF2AK4 EIF2S2 EIF2S3 EIF3A EIF3B EIF3I EIF3J EIF4A3 EIF4EBP1 EIF4G1 EIF5A EIF5AL1 EIF5B ELAC2 ELK3 EMB EMG1 ENO1 ENPP1 ENTREP2 EOGT EPCAM EPHA1 EPHB4 EPHX1 EPHX3 EPPK1 EPS8L2 ERBB2 ERCC1 ERCC2 ERG ERICH2 ERP29 ERVMER34-1 ESCO1 ESF1 ESRP1 ETF1 ETS1 ETS2 ETV1 ETV4 EVC2 EXOSC1 EXOSC5 EXPH5 EZR F11R FABP5 FAH FAM111A FAM124A FAM162A FAM169A FAM222B FANCD2 FANCD2OS FANCI FANCL FAR2 FARSA FASTKD4 FAU FBL FBLIM1 FBLN1 FBXO27 FBXO5 FGD4 FGD5 FGF19 FGF2 FGFBP2 FGFR4 FHIP1A FHOD1 FILIP1L FKBP4 FKBP5 FLNA FLT1 FLT4 FNDC3B FOXD3 FOXH1 FOXM1 FOXN3 FOXO1 FOXRED2 FRAS1 FRAT2 FTSJ3 FUCA2 FUOM FXYD5 FZD5 FZD7 G3BP1 G6PC3 GABRA5 GADD45GIP1 GAL GALNT17 GALNT3 GALNT6 GALNT7 GAR1 GARS1 GART GATAD2A GCLM GCNT4 GFPT2 GINS1 GINS4 GJA1 GJC1 GLB1L3 GLT8D2 GMDS GMNN GMPPA GNG12 GNGT1 GNL2 GNL3 GNL3L GNPNAT1 GOLPH3L GOT2 GPATCH4 GPC3 GPC4 GPD2 GPR160 GPR176 GPR3 GPS2 GPX3 GPX8 GRAMD2B GRB7 GRHL2 GRID2 GRN GRTP1 GRWD1 GSTO1 GSTP1 GTF2E1 GTF3A GTPBP4 GUCA1A GULP1 GXYLT2 GYG2 H1-3 H2AC12 H2AJ HAPLN3 HAS2 HAS3 HCCS HEATR1 HEBP2 HELLS HERC5 HK2 HLA-A HLA-C HLA-DOA HLA-E HMBS HMCN1 HMCN2 HMGA1 HMGN5 HMMR HMOX1 HNRNPAB HNRNPF HOMER1 HOOK1 HPN HPS1 HRH2 HS3ST3A1 HS3ST5 HSD17B12 HSP90AB1 HSP90B1 HSPA4 HSPA5 HSPA8 HSPA9 HSPD1 HSPE1-MOB4 HSPG2 HTATIP2 HTR7 HYCC1 HYOU1 HYPK IARS1 ICA1 ICAM3 ICMT ID3 IDO1 IER3 IFITM1 IFITM2 IFITM3 IFNLR1 IFRD2 IGF2BP1 IGFBP4 IGSF21 IL17RD IL27RA IL4R IMP4 IMPA2 INF2 IPO5 IQGAP1 IQSEC2 IRAK1 ISG20L2 ISOC2 ITGA1 ITGB5 ITM2A ITM2C ITPA ITPR2 ITPR3 ITPRIPL1 JADE1 JADE2 JAK3 JARID2 JPH1 JSRP1 KAT14 KCND2 KCNG3 KCNK1 KCNK5 KCNK6 KCNN2 KCNS3 KCTD8 KDF1 KDM2B KDR KHDC1 KHSRP KIAA0040 KIAA0825 KIF18B KIF1C KIF20A KIF20B KIF4A KLC3 KLHDC7A KLHL4 KLRG2 KNOP1 KPNB1 KRT18 KRT19 KRT8 KRTCAP3 L1TD1 LAD1 LAGE3 LAMA2 LAMC1 LAMC2 LAMC3 LAMP1 LAPTM4A LAPTM4B LARGE1 LARGE2 LARP1 LARS1 LCK LCTL LDHA LDLRAP1 LEFTY1 LGALS3BP LHFPL2 LHPP LHX4 LIAS LIN28A LITAF LLGL2 LMAN2 LMCD1 LPAR3 LPCAT1 LPL LRAT LRBA LRPAP1 LRRC8A LSG1 LSM3 LSR LY6E LYAR LYN M6PR MACC1 MAGOHB MAGT1 MAK16 MAL2 MAMDC2 MAN2A1 MAP2K1 MAP3K21 MAP3K5 MAP7 MAP7D3 MARVELD2 MARVELD3 MATN1 MB21D2 MBOAT7 MBP MCM10 MCM3 MCM4 MCM5 MCM6 MCU MDH1 MDN1 ME1 MELK MESD MET METTL5 METTL8 MFGE8 MFHAS1 MGME1 MGMT MGST1 MID1IP1 MIF MIMS1 MIS18A MIS18BP1 MIX23 MLEC MMACHC MME MMP2 MRPL11 MRPL14 MRPL16 MRPL17 MRPL2 MRPL20 MRPL28 MRPL3 MRPL32 MRPL37 MRPL4 MRPL45 MRPL52 MRPS15 MRPS17 MRPS27 MRPS30 MRPS34 MRPS7 MRS2 MRTO4 MSH2 MTA3 MTARC1 MTHFD1 MTHFD1L MTHFD2 MTHFS MUC3A MYADM MYBBP1A MYBL2 MYC MYH9 MYL12A MYL9 MYLK MYO19 MYO1C MYO5C MYOCD MYOF N4BP3 NAA15 NAA50 NACC1 NANOG NAV2 NCAPD2 NCLN NDC1 NDUFB9 NECTIN2 NEK8 NFE2L3 NFKBIB NGF NIBAN1 NID1 NIFK NIP7 NKX3-1 NLGN4X NLGN4Y NLN NME1-NME2 NME2 NMRAL1 NMRK2 NOC2L NOC3L NOCT NOL11 NOLC1 NOP10 NOP16 NOP56 NOP58 NOPCHAP1 NPFFR2 NPM1 NQO1 NR2F6 NR5A2 NR6A1 NRP2 NSD1 NSUN5 NSUN7 NT5DC1 NT5DC3 NUCLEOLIN NUDC NUDT15 NUP155 NUP43 NUP50 NUS1 OCIAD2 OCLN OGFOD1 OLFML3 ORC6 OSBPL10 OSBPL3 OSCAR OSTF1 OTUD4 OVOL2 PA2G4 PABPC1 PAICS PAK1IP1 PALD1 PALM2AKAP2 PALS2 PAMR1 PAPSS2 PARD6B PARP14 PATJ PAWR PCDH1 PCK2 PCNX2 PCOLCE PCOLCE2 PDCD11 PDF PDGFA PDHB PDIA3 PDIA4 PDIA5 PDIA6 PDK1 PDLIM1 PDPN PELP1 PERP PFAS PFN1 PGAM1 PGAM5 PGCKA1 PHACTR2 PHB1 PHB2 PHC1 PHF5A PHGDH PIEZO2 PIF1 PILRA PIM2 PIMREG PIP4K2A PKP2 PKP4 PLAAT3 PLCB3 PLD5 PLEKHG6 PLOD1 PLOD3 PLPP2 PLS1 PLS3 PLSCR1 PLXDC2 PMAIP1 PMEL PNO1 PNP PNPLA3 PNPLA6 PODXL POGLUT3 POLE2 POLQ POLR1B POLR1F POLR1G POLR3G POLR3K POMP POU5F1 POU5F1B PPAN PPARGC1B PPAT PPIB PPIC PPM1G PPM1H PPP1R16B PPP1R3B PPRC1 PPT1 PRDM14 PRDX1 PRDX3 PRDX4 PRDX6 PRELID1 PRIM2 PRKAR1B PRKCH PRKCQ PRKCSH PROCR PRPS2 PRR11 PRSS8 PRXL2C PSAT1 PSIP1 PSMA5 PSMB1 PSMB4 PSMB8 PSMD1 PSMD11 PSMD12 PSMD5 PSMD7 PSME3 PSMG1 PTBP1 PTBP3 PTER PTGES2 PTGES3 PTGR1 PTMA PTN PTPMT1 PTPN14 PTPRG PTRH2 PUM3 PUS1 PUS7 PXN PYCARD PYCR1 PYGO2 PYM1 QPCTL QPRT QSOX1 QTRT2 RAB11FIP1 RAB17 RAB34 RAB3B RABGGTB RAC3 RAD51AP1 RAN RANBP1 RANGAP1 RAP1GAP2 RAPGEF5 RARG RARRES2 RASGRF2 RASGRP2 RASL11B RASSF3 RBBP8 RBM47 RBMS1 RBPMS RBPMS2 RCC1 RCC2 RCL1 REXO2 RFC2 RFLNB RFWD3 RGL3 RHOH RIOK1 RIOX1 RIOX2 RNF144B RNF167 ROR1 RPF2 RPL10A RPL12 RPL22L1 RPL23A RPL24 RPL27 RPL27A RPL35 RPL35A RPL36AL RPL37 RPL38 RPL39L RPLP1 RPLP2 RPN1 RPN2 RPS10-NUDT3 RPS16 RPS20 RPS21 RPS24 RPS26 RPS29 RPS6 RPS7 RPSA RRAS2 RRBP1 RREB1 RRP15 RRP7A RUVBL2 RYR1 RYR2 S100A10 S100A11 SAE1 SALL4 SAMD12 SAPCD2 SAR1A SAV1 SBSPON SC5D SCARB1 SCD SCGB3A2 SCLY SCNN1A SCO1 SCPEP1 SDAD1 SDC1 SDC4 SDF2L1 SEC23IP SEC24D SEL1L3 SEMA6A SEPHS1 SERBP1 SERINC5 SERPINB9 SERPINE1 SERPINH1 SET SF3A3 SFRP2 SGO1 SGO2 SH2D3A SH2D4A SH3D19 SHCBP1 SHFL SHISA9 SHMT1 SHMT2 SINHCAF SIPA1L3 SIX4 SIX6 SKA3 SKIL SLC15A1 SLC16A1 SLC16A10 SLC16A12 SLC16A5 SLC19A1 SLC1A1 SLC1A5 SLC20A1 SLC24A2 SLC25A10 SLC25A21 SLC25A39 SLC25A5 SLC29A1 SLC2A1 SLC2A3 SLC31A1 SLC33A2 SLC35D4 SLC35F2 SLC38A2 SLC38A5 SLC39A1 SLC39A11 SLC39A14 SLC3A2 SLC44A1 SLC50A1 SLC5A6 SLC6A6 SLC7A1 SLC7A11 SLC7A3 SLC7A5 SLC7A8 SLC9C1 SLCO4A1 SLFN12 SLIRP SMAD7 SMARCD2 SMCO4 SMOC2 SMPDL3B SMS SNRNP40 SNRPA SNRPB SNRPD1 SNRPG SNTB1 SNTG2 SNX5 SNX8 SOCS1 SOCS2 SORL1 SOX13 SP110 SPAG5 SPATS2L SPC24 SPCS3 SPDL1 SPIB SPINT1 SPOCK3 SPP1 SPRY1 SPRY4 SRBD1 SRD5A3 SRP19 SRPRB SRRM1 SS18L2 SSB SSBP1 SSC4D SSR3 ST14 ST6GAL1 STAC STARD7 STAT6 STC1 STC2 STEAP1B STEAP3 STIL STOM STT3A STX3 STYX SUCLG2 SUPT16H SURF2 SURF4 SWAP70 SYNGR2 SYNJ2 SYNPO2 SYPL1 TACC3 TAF1D TAF4B TAFA4 TAGLN TAGLN2 TAP2 TAPBP TARS1 TBC1D4 TC2N TCF7L1 TCN2 TCOF1 TDRP TEAD2 TEAD4 TEC TEK TENT5B TERF1 TERT TES TESMIN TFPI TGFBR2 TGIF1 THBS1 THOC3 THRAP3 THY1 TIMCC TIMM13 TIMM23 TIMM44 TIMM50 TIMM8A TIMP4 TJP2 TK1 TKT TLCD1 TLN2 TM4SF18 TMA16 TMBIM1 TMC6 TMED2 TMEM120B TMEM126B TMEM132D TMEM26 TMEM63A TMEM97 TMTC3 TNFAIP2 TNFAIP8 TNFRSF10A TNFRSF10D TNFRSF12A TNFRSF13C TNFRSF21 TNFRSF8 TNIP2 TNNI3 TNNT1 TOMM40 TOMM7 TOR1A TP53 TPCN1 TPI1 TPM1 TPM2 TPM3 TPM4 TPO TPP2 TPST2 TPX2 TRAF2 TRAF5 TRAM2 TRAP1 TREX2 TRIM14 TRIM22 TRIM56 TRIM6-TRIM34 TRIM71 TRIML2 TRIP10 TRIP13 TRIP6 TRMT1 TRNP1 TRPM3 TRPM6 TSLIG3A TSR1 TTI2 TTLL12 TUBA1C TUBA4A TUBB6 TUFM TWNK TXLNG TXN TXNDC17 TXNDC5 TYW3 UACA UBE2C UBE2E2 UBE2K UBE3D UCK2 UGP2 UGT3A2 UGT8 UMPS UNC5B UNC5D UNC93B1 UNG UQCC3 UQCRH URB1 URB2 USO1 USP10 USP2 USP44 USP53 UST UTP11 UTP14A UTP15 UTP18 UTP20 UTP4 VAMP8 VANGL1 VASH2 VASP VAV3 VCL VDAC1 VRK2 VRTN VSIG10 VSNL1 VWA1 VWDE WDHD1 WDR12 WDR4 WDR43 WDR75 WDR89 WFDC2 WFDC3 WWC2 XBP1 XPO1 XPOT XRCC2 XTBD1 YARS1 YBX3 YES1 ZBTB3 ZC3HAV1 ZDHHC12 ZFP36L2 ZIC2 ZIC3 ZIC5 ZMAT4 ZMPSTE24 ZMYM1 ZMYND8 ZNF101 ZNF121 ZNF165 ZNF215 ZNF331 ZNF398 ZNF483 ZNF587B ZNF761 ZNF813 ZNF90 ZNRD2 ZNRF3 ZSCAN10 ZWINT ZYX
